Source: Rummagene, which extracts columns of genes from supplementary tables. Genes are given as human symbols even where the study used another organism, and not in the table's order.

Genes (1599): OR11H6, CD37, SUMO1, GRTP1, HTRA3, INS, VPREB3, TACSTD2, FGF13, CNGA3, SLC9C2, KIF18B, HS3ST3A1, PWWP3B, SLCO2B1, OR2M4, DNASE1L3, AQP2, LYNX1, CARD10, GPR157, PRDM9, TREM1, SERPINA11, ADAP1, ADGRA1, NKAP, NPW, GOLGA5, FGD1, MROH9, COL9A3, SLC7A14, NMS, AIM2, NT5C3A, CHAC1, SLC25A48, GPRC6A, ZDHHC19, IQGAP3, TACC2, GABRG2, LHX8, NR2E1, EIF4ENIF1, PHGDH, DERA, LGI1, FEM1C, FSTL5, OR2B2, PSMD10, CD70, MMP19, SLC5A12, NR1H4, SLITRK2, NMUR2, DNAJB12, FNDC4, INPP5J, RNF122, MPG, ALS2CL, CD248, YBX3, FOLH1, SH3GL3, CCR8, ACOD1, SELENOF, CNOT4, OR7D4, H3C12, CD177, P2RX3, SUN1, RAB18, FZD9, DEPDC1B, CCNG1, STMN1, MRO, KCNE5, TMTC1, ENTPD2, MT1G, CCR6, B2M, NIBAN3, FXYD1, IGSF21, ZNF384, KRT13, RALGAPB, NOS1, AKR1C4, AFF3, GALNT17, TP53TG5, CACNG6, TRIM44, BHLHA15, H3C3, ADIPOQ, GNG10, IL18R1, OTOR, STX3, STS, INHBE, NTMT2, PTPRQ, GABRA4, SLC14A2, C2CD4D, SERINC2, COL6A1, CKAP2L, CSNK1A1L, NIBAN1, CRYM, FGF2, BTG1, CYSLTR2, ASS1, TTBK1, FRMD1, C4BPA, GABRA2, CFAP57, AADACL4, PSG6, PCARE, CA4, PRRX2, KCNIP3, HSD3B1, NUPR1, ZNF264, CTNNB1, NTSR1, SIK1, CCND3, OLFM2, LTBP3, RAB2B, SKOR2, GPR141, MLNR, EPB41, SYNDIG1, BMAL2, ANKRD62, ADAM29, L3MBTL2, TFAP2D, TANK, FUT9, FRMPD4, SCGB2A2, KIF20A, S100A3, ZNF662, EFCAB3, SOS1, PATE2, RRM2B, CTSS, WNT5A, GDA, TXNDC5, H2AC16, STX2, CRISP3, SIGLECL1, KCTD14, RTL1, PRKAG3, MCTP2, GAA, SMIM38, OPN4, C2orf80, OR52E6, RORB, DBT, RNF148, MAS1, AADAT, TMEM37, OR10Z1, SDR9C7, DYDC1, COL23A1, HSD17B2, TBKBP1, ASB18, MBP, PPP2CA, TWNK, SRSF10, HS3ST4, FBXL16, MYRFL, H2AC14, FGF12, PLA2G12B, B4GALT7, C10orf90, TRIM55, ATP12A, OR52K2, CDH18, LNX1, SLC28A1, PTPN5, FBXO16, ITIH4, PRSS48, HTR3C, SUN3, GUF1, GPR12, MFHAS1, FREM2, CHST8, MAGEE2, RSPO1, IL23R, C6, LYRM4, CFAP299, TLL1, CCDC90B, TMEM225, GLDN, ACSL4, SLC6A5, FBN3, PDE6H, CD247, DCTPP1, TPD52L3, PRADC1, ADGRL2, ZBTB11, LOC400499, GTF3C1, HSPB7, TDRD1, EVA1A, ILDR2, BPIFB2, KAZN, NCR3LG1, CHRNB1, IL19, CCNA1, DIPK1B, IL1R2, HMSD, DYNLT5, SORCS2, SLC22A3, TNS1, SMPD3, IFIH1, COLEC10, BUB1, PCLAF, UNC80, TMEM98, FOXD4L1, UNC13C, ZSCAN5C, TSPAN11, KLK12, NFRKB, ADGRG7, AOC1, CENPW, LTF, KCNH2, GARIN3, S100P, GPR45, TMEM51, FAM216B, FOSL1, CHSY3, OR51T1, IRAK3, NKX6-1, DCD, RFX6, EPHA8, PIF1, ZBP1, CHRNA1, GABRQ, CLDN18, ABHD16B, COX6B1, CRISPLD1, DDX60, EMC9, NFKBIE, THBS2, TMC7, CLEC18A, TEKT1, BNIP5, OGA, HDAC1, OR2AG2, SIM1, C3AR1, GCG, GARIN2, AQP4, MCEMP1, TIMM10, GJA9, FLG2, UNC5D, AGXT, KMT2E, SACK1F, BSND, NR1D2, ZNF790, SYVN1, FGF23, AKAP12, RHEX, HTR1D, SIGLEC14, TENT5C, NDUFB8, NEDD4, INHBC, SLC45A3, TSPAN5, CFAP97D2, TAAR8, SMARCD3, RAB23, SLC52A2, GNAT3, IVL, RCOR2, GIT1, H2AC13, TMT1B, MAFA, IGLON5, GJA4, CHIA, ZFP28, H2BC3, BCL2L1, MS4A10, P2RY14, LRRTM1, PLIN4, NME1-NME2, ETV7, DZIP1L, FBXO43, SEMA5B, OPHN1, TENM2, OR8D4, ANKRD2, GBP7, ROPN1, CCT3, DLST, ZMYM4, PLD5, SIGLEC1, SRP72, ASPHD2, H2BC5, IFI6, TMEM158, ERN2, GCKR, PDE2A, GPR27, SPATA17, SLC28A3, DNAJC5G, AATF, BPIFA1, ASPG, CLEC4D, GALNT18, ZNF197, CDH5, NT5C3B, CACNA1E, TRAF6, CBLN2, STK32A, NXPH4, NKAIN4, FOXI3, FAM135B, CYP4A22, TNNT2, SPINK7, GBP6, OR2W3, TEKT3, MYBPC3, CD5, PAX1, PPFIA2, RUMY3, SYT10, CD8B, SPCS1, KRT26, KCNG4, KCNG1, PLA2G5, XAF1, HOXC10, CILP, SMAD7, EPHA6, MPPED1, IQCF2, SEMA3F, ST8SIA3, GYPA, TIPE3, CEACAM6, ZSCAN5B, TMEM74, GAB4, SLC17A7, EPHA10, UGT2B11, DCC, RAB17, GAS2L2, GPR101, SLC22A11, AGBL4, TMPRSS11B, VWA3B, ERBB4, OR8B8, NAA30, PLAC1, RGMA, MT2A, RHCG, PDZRN4, TMEM17, KHDC3L, SEMA3B, TMEM26, ELF3, NRG1, SERPING1, STMN4, KCNT2, BIRC5, LGI3, PPP1R14C, MS4A4A, SPATC1, FAM209B, MSX1, PSTPIP2, HEMGN, SERPINB3, SERPINA9, MARCO, SMIM8, PIK3C2G, SURF6, HSPB8, XDH, KIAA0319, ACRV1, H2AC12, ZNF782, WNT11, CHEK1, GALNTL6, GCK, SPSB4, RIBC2, NTF3, BMPER, GKN1, HPCAL4, UNG, F11, SOX1, ROR1, OR11G2, PSG7, PAX4, FXR2, KIAA0753, SPATA31D1, OSBP2, ZNF80, HDC, PTGDR2, GOLGA8K, LRRC17, CAPSL, PAMR1, LIFR, CHST1, TNFRSF11B, ISX, SP4, GLYCTK, NELL2, SNRNP70, FAM133A, ACTN3, SCN2B, MYH14, CCDC169, TXNL1, ALAS2, RPL13, PLOD3, KLK10, MCM10, TSPAN19, OSM, CNGA4, SBK3, CFAP61, VEGFC, ITGBL1, IL1RAPL2, ARMH4, WSB1, CADM2, COL1A2, TIMM17A, SCRN2, LYPD5, MEPE, H2BC9, SLC16A9, LIF, GPR137C, NLRP11, HABP2, CASQ2, DEFB119, GVQW3, CPT1B, SDK2, GDF3, CA6, ADGRG4, PDLIM2, PBOV1, NR1I3, FAM110B, NT5C2, NOG, ADARB2, USP9Y, H2BC8, BCO1, INSYN1, HK3, JCAD, TBC1D3D, HPD, STK35, PAX7, CACNG3, OTOP2, SOX9, SLC6A2, CAMK4, NR1H2, OTOGL, ERICH5, PTGDS, MRPS14, BAIAP2L2, HESX1, SCG2, THSD4, CDKL5, GLCCI1, TMEM86B, SVOPL, PKMYT1, NGF, THY1, SDC2, CCDC63, SPOCK2, CDCA2, UNC93A, CHRDL2, ZCCHC12, PLEC, AKNAD1, TESC, OOEP, KLF17, ABCA12, IFI35, AMHR2, PCDHB12, SPINK8, FBLN2, CTNNA2, BARX2, KRT79, HSP90B1, NXPH1, NCAPG, EXOC3L1, OR8D1, EDNRB, CAMK2B, CARTPT, SPAG6, ANXA8, TOP2B, ADAMTS15, FAXDC2, CKMT1B, CTRC, OR52N1, SFN, PNPLA1, CDC6, CCDC80, TCF23, FMOD, HBG2, ARHGEF15, C1QB, DUOX1, KBTBD12, COL1A1, ALX1, ADCYAP1R1, IGBP1, CTTNBP2NL, RAD54B, ARHGAP28, EPHA7, CXCL12, PNLIPRP2, NWD1, TXNDC8, CEACAM8, PNMA5, ENPP7, GGH, OR2M3, SATL1, JADE2, ZNF785, H4C4, CHST13, TKTL2, OGDHL, MST1R, OR1A1, PLA2G2C, GRM4, POTEC, CD5L, RASA4B, FBXO39, IGFBPL1, SPINK13, FRMD7, RIMS4, H2BC7, VRK1, YARS2, TTLL6, RGS22, PPP4R3B, PPP1R42, OR5AU1, MIF, ANKRD30A, SLC22A7, BPGM, SPATA31G1, MAP2K6, MALRD1, PAQR9, ETV5, FOXD4L4, FTSJ3, C10orf62, CCDC158, SLIRP, CCBE1, KRT80, CATSPER4, ANKRD33, RCOR1, CD22, OR7A5, HERC5, SH3BP4, DIO2, RIOK3, XIRP1, FAM227A, NNMT, KCNJ15, ZNF394, TRABD2A, MSH2, TMEM200C, TTC9, PCNA, BSG, C10orf120, OR4B1, TIGD3, PCDH10, GLP2R, GJD2, AQP1, CCL25, EXO1, NEFM, ANXA6, OR4K17, CAPN8, PON1, IDO1, SOHLH2, CENPM, OR4C5, TMCO5A, ZC3H11D, CHEK2, SLC37A3, ZNF800, STXBP5L, EDAR, CDH8, IRX4, CASS4, GALR1, H4C9, HOXA10, TPST1, ARL4A, BCL11B, IFIT3, BCAR1, WRNIP1, PLCD4, RD3L, SLC39A12, SYCE3, HS6ST2, TLN1, CNGB3, ABHD2, FBXL12, SLC19A3, SPINK2, CER1, PI4K2B, SGCG, ACOT4, DNAAF11, TUBA3C, LPIN2, TCP11, PYCR1, PURG, NEBL, KCNMA1, HOXA5, SHISAL1, PRSS33, ELOVL4, ZNF703, LRAT, PI16, SMG1, GJB3, KCNK3, KCNS2, CNTN3, CNGA2, PSD2, PKD2L1, ENPP3, ADGRF1, WRAP53, COL21A1, HSPBP1, HAPLN1, OR52K1, CCDC194, NOX3, KCNK17, LMO3, UBE2O, FETUB, PLVAP, SOD1, CD300LG, DNASE2B, C1orf226, SLC12A8, TTC23L, RHBDL3, CD36, TOP1, EPHB2, PDCD1LG2, SLC7A13, CCDC181, AMIGO1, EDNRA, FAM163B, OR2A25, GABRR3, PVALB, KRT2, POM121L2, LYPD2, ALOX5AP, SPATA46, RAB3IL1, RUMY2, PTPN3, FGF9, TBC1D26, OR4D5, CCL8, PRR15, RPLP0, ARMCX4, CFAP107, LYPD8, CPS1, STX5, SIGLEC5, MAPT, RASL10A, PGR, HSD3B2, LDLRAD1, TP53BP1, SPEG, PLPP3, MXRA5, LYPD6, SRGN, TFDP1, UBE2U, TRIM25, ST14, TGFB1, UBC, TFRC, CGN, PITX2, TUBG1, OR10AG1, SELE, KCNV1, IL17REL, SLC4A1, C14orf132, NT5DC4, CD101, MYLK3, TNFAIP6, PTX3, BAP1, EFS, CLEC18C, CCNK, ZNF275, CXCL5, HCN4, SAMD9L, TSKU, TRIM6, LGSN, GAD1, LOC102723996, RPE65, LRIT2, VSTM2A, FAM124A, F11R, OR52H1, EVX2, FRG2C, COBL, COL4A2, OR2AG1, PTH, SWT1, ACSL5, COL19A1, TAF12, PPP1R1A, OR52A1, STK4, EEF1A2, PTPRH, DNER, ZMAT5, CD28, FLT3, H3C13, FGFR2, CYP1A2, LMNA, DSC1, SLC35B3, CLC, MRGPRX1, GFI1, HMGB3, OR51B5, SMIM10, NPHS1, SDF2L1, PNN, TIGD4, IL36RN, OR9Q1, TDRD5, SEMA3A, HSPA9, ACTR10, FUT3, NANOG, CCNP, PSMC4, CABP4, EEIG1, KL, CUL1, PRELP, IFT56, C17orf75, FRRS1L, FBLIM1, CAV1, FLG, MAL, SEMA6D, H2BC21, SRARP, SMTNL1, BTBD16, PRSS12, PCSK9, MEF2D, APOB, PCDH15, LCNL1, EIF1AY, LIMD1, SLC36A2, OR2V2, BAG5, CPE, TPPP, SMIM21, CENPA, ASL, CEACAM20, B4GALNT1, H3C2, G6PD, TNFRSF17, TBX2, SSX7, RETN, RNASEL, ALOX15B, XYLT1, POU2F3, CTF1, OR52M1, OGFOD1, MAP2K1, YAP1, OLAH, KCNMB2, AGPAT5, DENND2A, PLSCR1, G0S2, POLQ, GFRAL, MC2R, ITPRID1, SCNN1G, SLC6A8, NT5E, TBX20, SHISA4, DEPDC1, CHRNA4, LHFPL6, RESP18, MYH13, AGRN, TMPRSS2, TENM3, ATXN1, WFDC2, SLC26A1, LRRC74B, JPH4, RETNLB, PRKCA, LMNTD1, PRAMEF14, LRRC15, CAPN5, STRADB, FRMPD2, PXT1, SLC38A3, ANKRD45, HMGB2, CALN1, LIPM, GNG8, PIR, PLA2G2F, SPDYC, PALS1, MINDY4B, KIAA1958, SLC6A1, IL22RA1, KCNA1, TRIB1, ELF1, FAM9B, HEY2, VAX1, UBB, GALNT14, TULP1, CDH12, OR8A1, ANKRD34B, PLA2G4F, GAL3ST3, SLC6A9, ASAH1, HMMR, NPNT, BRD1, TAMALIN, PTH2R, PJA2, RASSF9, LHFPL1, DVL2, RNF175, JMJD7, C9orf50, BNIP3L, NFATC2, TMPRSS7, TH, PLA2G2A, RALB, RACK1, MDH1B, KCNK9, ACTRT1, NEURL4, ENPP6, SMYD1, TRIM22, CERS3, STAT1, UGT2A1, SLC9A4, RHOJ, PTPRU, CDCA5, RFPL4A, KRT8, NEUROD6, LIPK, SPAG4, WFDC12, SNAP91, KLHL40, GBGT1, CCRL2, SPINK5, ANKRD34C, DYTN, POLE4, FAM47E, ANO5, INSC, ERBB2, TEX13C, MYCBPAP, MECOM, SLC2A3, TUBB2A, ELFN2, GJB5, BPNT2, PDZK1IP1, TOP2A, SH2D5, DMD, OR2AJ1, NPAS4, AADAC, GALM, MRPS5, CDHR4, CPVL, S100B, WFIKKN2, PPP3R1, GABRA6, KRT6A, WSCD1, PLEKHA1, SCN5A, IRF4, FOXA1, COXFA4, CACNG4, KCNU1, TEAD4, KRT83, TM9SF2, POU6F2, ABCG4, ORAI2, FCGR2A, ACOXL, PLEKHS1, H4C8, CATSPERD, OR10K1, ATP13A5, A1CF, PARP9, OR7A10, PCSK2, NPY1R, FLT4, FOXR2, ZDHHC11B, CC2D2A, PAGE2B, LUZP2, OR11H12, GADD45G, FGF8, GADL1, SPINK9, CDCA3, SULT1E1, HSD17B10, GPATCH2, CDH11, SMAD9, TCF7, FZD10, IL37, RSAD2, OR4F17, BPI, GMNC, DOK4, SLC36A3, LINGO1, AQP8, TRHDE, TMEM204, PLD4, SMIM14, STMN3, HASPIN, GRIN2A, SMIM10L2A, ANKS6, CIMIP7, SLC6A17, YOD1, AADACL3, EPS8, MT1E, DAW1, MYO15B, NTNG2, PTPN12, PRAMEF15, LRRC31, HRH4, UPF3B, KCND1, PNLIPRP1, PAXIP1, IGFL2, HIF3A, VPS37D, ISLR2, BCL10, TCF21, NXNL2, MSI1, SSRP1, RTP4, IL12B, AK4, CCDC177, TEX15, TMIE, IL5RA, BICDL2, TRIM60, ZSCAN23, RPS6KA5, KLK3, MYL4, RBPMS, DISP3, SPNS3, INHBB, ACCSL, UGT2B28, KRT6C, GYG1, CST7, RNF150, TAAR2, PKHD1, GFRA1, KCNN3, C1QL4, ANLN, FAM221B, RAPGEFL1, ZDHHC22, TRPM5, CXCL10, N4BP3, CACNG8, ULBP1, PPP1R1C, ELOVL3, H2BC13, IL10, GIT2, LRRN3, ATP5F1D, LHX5, TICRR, DHRS9, ADIPOR1, SORBS2, CDC73, MROH2A, ADGRL4, SLCO2A1, CBS, RGS5, ITIH5, CERS1, SNX31, RIOX1, PTK2B, CD40LG, CFAP144, H2AC11, CFAP221, DCLK1, RHOT1, TRIM71, RTL4, ADAMTSL4, CYP1A1, PANX2, BEND7, ANO1, IL17RD, STMND1, OR5H14, OTOF, FOXN2, LRTM1, ZAP70, SLAMF9, OR1J2, RNASE4, BMP7, ESRRB, DLAT, TRABD2B, VN1R1, ATP2A3, ERCC2, CMA1, MEDAG, CEP290, SACK1C, ITGB1, RASD2, TFAP2A, NHERF1, GUCY2F, RNASE2, CHRM2, MAB21L3, BMX, TRIM49B, GPC6, CTTNBP2, EPHA3, SHCBP1, CD44, IFITM5, DLX6, SLC25A39, PIMREG, SNRNP40, ABCA13, PI4KB, ADAMTS18, MDFI, TCF24, COPE, CD38, ACOT13, ATCAY, IRX6, OR4M1, CLDN16, SEPTIN14, GPT2, APOBEC3G, UROC1, GUCY2D, PTCHD4, WFDC5, SLCO1A2, EBF3, UBQLNL, PRMT8, MTARC1, PRAMEF17, H2BC18, MYH9, NCDN, CADPS, MX1, FAXC, SEC16B, SMOC1, LOC102723475, CLEC4G, IL18RAP, CYP2C19, SYT14, OTC, ARSL, ZBBX, CAV2, TCL1A, PI3, CCDC8, C4orf54, COL4A5, GATA1, ALOX15, SLC52A3, C1orf185, ZNF37A, EMP2, PID1, DMKN, PSMA4, HDAC6, CD276, CTSG, RIIAD1, GRIA3, IFIT2, LRRC71, NEURL3, RNF182, SI, GC, GHSR, SLC9A2, GPR15, CFHR5, ROS1, MNAT1, NCMAP, DCDC2C, STC1, BAG1, SLC6A7, FCER2, OSR1, SAMD7, SFRP1, UBE2C, HECW2, HHIP, G6PC1, LHX6, EPS8L3, GSG1L, BDKRB1, MS4A2, SPANXN5, STXBP1, MLXIPL, NCF2, SLC16A10, MZB1, HTR3B, THRB, PRAMEF20, MMP20, GPIHBP1, OTOG, RAP1GAP, SCGB1A1, IGFN1, PSG9, TCEANC, S100A12, DMRTA1, IYD, RUFY4, ELMOD1, NACAD, HRH3, ZNF267, NUP88, ONECUT3, AGR3, CIDEB, TINAGL1, ABCC8, RBM3, ARMC12, CYP4F2, USP26, FCRL4, RAD54L, KCNE1, ASPRV1, HMGCLL1, SLC6A18, SOCS3, SLC25A31, NRCAM, CACNG2, LIPI, EPSTI1, KLHL34, KLF14, TCF15, SEL1L2, GSDME, TMIGD3, ANXA3, ADAM33, C5orf47, BPIFA2, SLIT3, CAPN13, PIWIL3, RCAN3, ATP1B4, GPRC5C, LRFN5, RETREG2, DHRS2, S1PR3, KCTD16, SPHKAP, ARX, POU2AF2, POTEI, CSRNP3, OR7D2, KCNS3, GPR158, UNC5A, H2BC14, CRYBB1, RNASE3, MMP8, SHF, CAST, CCL13, ERH, FBXO7, RERG, PLAU, PASD1, CBX1, C22orf31, SOWAHC, TMEM59L, RIGI, DIAPH1, FOXG1, RORC, PI15, CRH, CDH7, SLC35F1, JUP, NWD2, MUC7, ROPN1L, INSYN2A, E2F8, GPR26, PCLO, TSGA13, OTOP3, ZCCHC2, SERTM2, KAZALD1, CACNA1A, MCTS1, ESPL1, QSOX1, PPP1R36, CCDC40, TMEM138, PLK1, CD79A, TIFAB, DGKB, ENTPD1, OR52B4, APOBEC3H, MEIOSIN, ESRRG, SORBS3, CPLX4, PRDM14, USP18, DIRAS2, BCL2A1, ZFP42, SCGB3A1, CNGB1, RBP4, SERTAD4, SEC14L3, GNG12, OLFM1, CPLX1, RPS4Y2, CAPN7, WNT2, XKR9, PEX6, OR8B3, PPP1R13L, ANXA8L1
Column: mmc7.xlsx-Z_LimmaVoom-Ensembl_ID
Caption: Multimedia component 7

Genes (1608): HEY2, TRABD2B, GPR101, PON1, SERTAD4, HAPLN1, GPATCH2, H3C2, SRP72, C1QB, TSPAN19, TBX2, PLCD4, CCL8, BARX2, GALNT18, PPP1R1A, MS4A4A, ZNF275, OTOR, MZB1, ACOT4, PITX2, MST1R, SALL3, HRH4, LRIT2, MCEMP1, IDO1, OSM, OGDHL, SCG2, HERC5, OR8B3, TICRR, KMT2E, PADI6, PLOD3, PLIN4, SERPINA9, STC1, PNMA5, ADAMTS15, TBX20, KCNG1, SPATA31G1, SERPINA11, SPAG6, MECOM, LRRC17, NCDN, ERICH5, MAGI1, WFIKKN2, HOXA10, TNFRSF11B, STMN1, DYTN, TACC2, PCDH15, POTEI, TRABD2A, CDH5, RIIAD1, CERS3, P2RX3, ALX1, CDH8, ESRRG, NR1H4, AQP8, CHRM2, BPIFA1, IFI6, CILP, VN1R1, CPE, OR51T1, SLC28A1, CLDN16, SBK3, CHST1, MCTP2, FBN3, ZDHHC22, CCNP, GBGT1, SAMD7, RALGAPB, NOX3, FLG2, OR11G2, SEMA3B, HEMGN, CIDEB, AFF3, FETUB, STMN4, OR52H1, PALS1, CD5L, TOP2A, IFIH1, PJA2, MAPK4, FOXI3, ALS2CL, SACK1F, PCLO, POM121L2, KCNS3, RUFY4, GRTP1, CD70, RFX6, CARTPT, MAS1, SKOR2, SRSF10, CAMK2B, IQCF2, LYNX1, HSPA9, TP53TG5, CRYBB1, C3AR1, PI15, SLC36A3, RNF182, OLFM2, FBXO16, ST14, PTCHD4, RSPO1, GFI1, NR2E1, ARHGAP28, STAT1, TTC9, SLIT3, IL18RAP, BMX, SMARCD3, UNG, ENPP7, PGR, CD28, SCN2B, ILDR2, IL23R, SACK1C, FBXO39, ADGRF1, LRRTM1, PRMT8, ATP5F1D, KRT8, PNLIPRP2, OR2J2, DDX60, MGAM2, NACAD, KAZN, CD300LG, FGF12, LIPM, STXBP5L, NMUR2, TRIM49B, PRKAG3, ARMC12, STK35, GATA1, SMPD3, C4orf54, TCF24, PTK2B, SLCO2A1, TXNDC5, SLCO2B1, CDH12, DIRAS2, BCL11B, ZNF197, SPSB4, CHIA, KCNE1, DNASE2B, UBE2C, GPR137C, GDF3, KRT6C, RPE65, TAS2R42, LOC102723475, PRR15, ABCG4, SURF6, AKNAD1, TCL1A, ASPG, EBF3, ACTRT1, LIF, RPS4Y2, DERL3, PTPN3, BHLHA15, MAGEE2, EPHA8, IL22RA1, TIPE3, FBLN2, MCM10, MLNR, SPCS1, EEF1A2, OR2AG1, SGCG, INPP5J, SMIM21, NPY1R, IRAK3, SHISA4, DCLK1, IL18R1, GMNC, PPP2CA, XIRP1, CD36, YBX3, KRT6A, NT5C3A, GLP2R, PNN, SDC2, TSGA13, PCLAF, CCDC177, GOLGA6L2, APOBEC3A, PDCD1LG2, RAB18, ZNF703, MIF, TBC1D3L, TUBG1, OR7D2, PLA2G2C, ABCA13, CDCA3, NFATC2, BAG1, SERINC2, SLC22A11, CRH, SPINK7, FAM209B, KLF14, KIFC1, XDH, STXBP1, FCGBP, GAB4, TOP2B, SLC12A8, TMC7, GOLGA8K, TRPM5, H2AC16, SSRP1, RRM2B, INHBE, SH2D5, TDRD5, ALAS2, ULBP1, LYPD8, DNER, N4BP3, KRT79, RBPMS, RAP1GAP, MYL4, TMT1B, GNG10, PRAMEF18, NEURL3, OR2M4, TPPP, PID1, DEFA4, CADM2, TSPAN5, EDNRA, KIF18B, SLC5A12, NTSR1, LMNTD1, SRGN, PIF1, RHBDL3, IL1R2, OR7A5, AGXT, H4C4, XKR9, RGMA, TPST1, RSAD2, HDC, ANLN, CACNG4, TMEM37, WRAP53, ADIPOR1, CLDN18, SCRN2, CPLX1, CNGB1, OSBP2, NRG1, OR2F1, CCDC63, MT2A, CXCL5, MYLK3, ABHD2, NCMAP, ADGRG4, DBT, NUPR1, ATP13A5, WSCD1, COBL, CD5, TINAGL1, ACCSL, HSP90B1, RUMY2, DIPK1B, SAMD9L, IYD, RNASE3, NEDD4, ANXA3, NXPH1, C1QL4, GJD2, EPHA3, TSPAN11, THY1, INSYN1, SPINK2, MMP19, C10orf90, SMG1, DERA, FGF13, GSDME, MT1E, CKMT1B, HSPBP1, MAPT, PRADC1, DMKN, KIF20A, GABRR3, GCG, CASQ2, AGR3, CCDC80, ERH, SLC6A8, CYP1A2, TRIM22, MINDY4B, PLA2G4F, STX2, ENTPD1, CD37, HBG2, COL23A1, CCBE1, CARD10, MPV17L, H2BC21, PTPN5, EXOC3L1, LCNL1, NELL2, ARHGEF15, MBP, AK4, RUMY3, C2CD4D, SNX31, IVL, RNASE2, OGFOD1, IGSF21, GNG8, ANXA6, OR4K17, GYPA, IGFN1, CEACAM20, PSMA4, PVALB, RTP4, SPATA17, SLAMF9, ZNF394, FAM9B, CHRNB1, TACSTD2, GJA9, CST7, MEPE, FBXO7, PAX4, KCNMB2, OR6V1, TMEM98, MCTS1, TLN1, GABRA4, MUC5AC, SOX9, LRRC74B, GPIHBP1, NPHS1, VRK1, KCTD16, CD276, GALR1, OR2B2, ATXN1, POLE4, CPS1, ADAMTSL4, TMTC1, HMMR, GOLGA6L22, PLEKHA1, ZC3H11D, PYCR1, TBKBP1, PCSK9, ACOD1, FAXC, G6PC1, GHSR, HDAC6, C14orf132, PTPRU, KRT83, DUSP14, NEBL, CACNG6, PNPLA1, ANKRD34C, PLA2G2F, TMEM158, SHF, PRSS33, SPINK13, CHAC1, SPHKAP, PLA2G5, HS6ST2, HSD17B2, INHBC, TBC1D26, STS, H2AC12, SMAD9, HTR1D, MYCBPAP, JMJD7, USP18, GDA, THBS2, IL17RD, MT1G, TSKU, KCNU1, CCDC181, SPINK9, GPR26, CRISPLD1, CD38, SOFU1, BCL2L1, LRFN5, YAP1, STX3, SLC35F1, SLIRP, CHRNA4, CERS1, KLK12, SYT14, ZBBX, DIO2, ACRV1, ERN2, FAM133A, SCN5A, MEF2D, SIK1, HOXA5, OPN4, STMN3, S100A12, SH3GL3, KRT80, CDCA2, DCDC2C, TH, RHOT1, PLA2G12B, CACNG3, P2RY14, TRIM71, ESPL1, SEMA5B, LGI1, OR52N1, H2BC9, SLC45A2, PDZK1IP1, SP4, ORAI2, SCG5, FGF9, GNAT3, LYPD6, OR4B1, PPP1R14C, BPIFB2, DGKB, POTEC, TIMM10, MX1, CIMIP7, WNT5A, NR1H2, RIMS4, PRDM14, PANX2, ZNF790, ADARB2, KIAA0753, IFIT2, PDZRN4, SOX1, OR11H6, PASD1, FCER2, TIFAB, WNT11, CCDC40, NANOG, DEFB119, SDK2, PRSS48, KCNS2, OTOP2, MMP8, NT5C2, GIT1, LHX5, CCDC90B, KCND1, PKMYT1, CBLN2, SOWAHC, VSTM2A, MROH9, B4GALNT1, GALNT14, TKTL2, CHST13, OPHN1, CTNNA2, JADE2, SMAD7, PIMREG, CDKN1C, SLC7A13, TEKT1, PRAMEF15, STK4, AQP2, UROC1, PTH2R, PLA2G2A, RORC, H2BC13, DNAJB12, HMGB3, UBQLNL, CXCL12, IL17REL, NOG, RHCG, DLAT, PIR, PTPN12, FOXG1, RAB2B, GARIN3, SIGLEC1, PIWIL3, SERPINB3, UGT2A1, BPGM, TEKT3, COL21A1, LINGO1, LMO3, ROS1, WFDC12, CNGA2, FBXL12, ZMAT5, CADPS, SIGLECL1, DOK4, MS4A2, FGD1, GAL3ST3, WRNIP1, KCNK9, PLSCR1, GABRA2, AKAP12, ADAP1, PXT1, RTL4, HSD3B2, ABCC8, TRIM6, TNFAIP6, HPCAL4, C9orf50, LYPD5, IFIT3, TEAD4, TMIE, H3C3, ZNF267, HOXC10, TUBA3C, PSMC4, FUT9, GALNT17, LHFPL6, CHSY3, CCDC33, LIFR, GABRQ, CATSPER4, COL6A1, CGN, NHERF1, SEMA6D, POTEB3, MRGPRX1, SFN, SDF2L1, ROPN1L, GOLGA5, RPL13, ESRRB, C5orf47, AQP4, RNF122, CAV1, IFITM10, ARSL, OR52A1, H2AC13, HTRA3, SLC17A7, H2AC11, NOBOX, RIOK3, TBX22, SWT1, SSX7, MARCHF8, SPINK5, BMP7, NXNL2, ZSCAN23, ANKRD2, SYT10, LYRM4, PATE2, INS, ADAM29, FAM110B, RCAN3, ARMCX4, LRRC37A3, POU6F2, OTOG, CDCA5, TFAP2D, CFAP144, POU2F3, CPLX4, TRIM60, TAAR2, ANO1, CPT1B, SERPING1, ELMOD1, CYP2C19, ANKRD62, NTMT2, SLC4A1, OR2W3, FAXDC2, PSG9, TMPRSS2, NOS1, HTR3B, FSTL5, SMTNL1, MALRD1, MXRA5, TMEM200C, USP26, TAAR8, FRMD1, FCGR2A, CSRNP3, PARP9, SORBS3, S1PR3, SOHLH2, MPG, UNC5A, PPP3R1, CCDC158, GPR157, ITPRID1, VWA3B, ALOX15, KCNMA1, SCNN1G, RBM3, HS3ST4, TARM1, SIGLEC14, KCNK3, ZNF37A, ALOX5AP, LRRC15, CA6, NT5DC4, COL19A1, UBC, ACOT13, SIM1, CFAP299, INSC, SPACA7, TCF20, DVL2, SLC52A3, TTBK1, TCF15, PURG, CTF1, TESC, PADI4, CA4, SYVN1, PTGDR2, CNGA3, RESP18, KIR2DL4, SAG, GRM4, FRG2C, GRIN2A, ENTPD2, RETREG2, SRCIN1, AOC1, GAA, SPOCK2, KCNA1, C8orf74, SLC7A14, H2AC14, STK32A, SLC9A2, OR2AJ1, SPINK8, BCO1, WFDC2, LRRC31, SLC19A3, TMPRSS7, GATA4, SEMA3A, MROH2A, ANXA8, ASPRV1, SEMA3F, JPH4, SLC36A2, ZNF384, ZNF782, SLC45A3, SMIM14, CACNA1E, MAL, DNASE1L3, HLA-DQA1, CYP4A22, IFT56, CFAP97D2, NT5C3B, KIR2DL3, DYDC1, OR52B4, SMOC1, CKAP2L, AMIGO1, NNMT, MYBPC3, GLCCI1, OR7D4, ERBB2, KCNE5, ZDHHC19, CRYM, IGFL2, LDLRAD1, SEC14L3, SPATA31D1, MYO15B, ITGB1, ASS1, GNG12, CLEC18C, SPAG11B, CDKL5, OR2AG2, DEFA3, ACSL5, CENPM, SPEG, RHEX, C6, UPF3B, DCD, HMSD, CAPN7, TFDP1, DLX6, RFPL4A, ALOX15B, RETNLB, KHDC3L, CCR8, NTF3, SLC22A7, LMNA, CCL4L2, THRB, JCAD, DEPDC1, RCOR1, ADAMTS12, KCNN3, PI4K2B, CAPSL, RNF175, AKR1C4, CLEC4D, GCK, C1orf185, SLC14A2, NTNG2, SLC16A10, CCND3, MLXIPL, PCSK2, LNX1, CLC, OTC, OR4M1, GGH, ACTR10, RBP4, MMP20, ANKRD30A, A1CF, STX5, F11, FOXA1, PLK1, FAM124A, TMIGD3, SLC9A4, IL19, DHRS9, NGF, RPS6KA5, UGT2B11, EPSTI1, C22orf31, HMGB2, SPDYC, GTF3C1, SLC6A9, PLEKHS1, IRX6, GIT2, GCKR, FTSJ3, GPT2, DMRTA1, CCL25, OR4C5, MEIOSIN, SELE, CCDC8, TP53BP1, SVOPL, SLC52A2, NEUROD6, MARCO, CD177, EEIG1, CRISP3, EIF1AY, MSI1, H3C12, TRIM44, MYRFL, TULP1, SLC25A39, LPIN2, FLG, HTR3C, TGFB1, AADACL4, ASL, PLAC1, LRRC71, DAW1, OR4F17, UBE2U, STMND1, EMP2, ISLR2, HECW2, ABCB11, ZNF80, IFITM5, CDH18, OR10Z1, CDH4, LHFPL1, FAM47E, BNIP5, EPHA7, LTBP3, CHST8, HLA-DOA, GKN1, B2M, ZBTB11, KRT13, CYSLTR2, PHLDA2, OR10K1, TFAP2A, SHCBP1, VPS37D, EDNRB, BCL2A1, BCAR1, B4GALT7, BTG1, IRF4, GPR12, BAIAP2L2, H4C9, OOEP, OR8K1, ELOVL4, COL1A2, PTPRQ, CNGB3, ZNF785, IL5RA, C1orf226, DIAPH1, TWNK, FGF23, NIBAN3, CACNG2, CDC73, PPP1R1C, ITGBL1, FOSL1, ZDHHC11B, ID3, PAGE2B, SCGB2A2, VEGFC, RAPGEFL1, NPAS4, RNF150, EPHB2, GRIA3, OR5V1, SUN3, FGF2, SLC6A18, NUP88, GUCY2F, NKAIN4, BIRC5, TXNDC8, SPAG4, SNAP91, MYH9, COL4A5, DCTPP1, PEX6, PPP4R3B, CCDC194, SPATC1, GCSAM, TEX13C, SLC6A1, SUMO1, POLQ, RORB, FOLH1, TMEM17, OR10AG1, OR51B5, NWD1, AADACL3, PTGDS, RGS5, CDH11, PAQR9, DOC2B, TNS1, HS3ST3A1, PKD2L1, CFAP221, IGFBPL1, ASIC5, FOXR1, EMC9, TMCO5A, FCRL4, LHX6, NR1I3, ANKRD45, UGT2B28, MNAT1, QSOX1, DHRS2, SLC6A5, FOXR2, PTH, GPRC6A, FGFR2, FAM163B, PRAMEF17, ZSCAN5B, RASL10A, TENT5C, IRF7, CCT3, ATP2A3, FZD10, GAS2L2, SULT1E1, BPIFA2, RNASE4, NR1D2, TLL1, UNC80, KCNJ15, RERG, PSG6, BEND7, GARIN2, CCDC169, ETV7, CCR6, PSMD10, NPNT, BRD1, PRSS12, SLITRK2, GYG1, SLC28A3, GJA4, PHGDH, SMIM38, ASPHD2, CFAP107, MTARC1, TMPRSS11B, DSC1, SORBS2, AADAC, OR5H14, PTX3, H2BC3, MYT1, DUOX1, GPR27, BTBD16, CSNK1A1L, OR4D5, TUBB2A, THSD4, MRO, SMIM10L2A, NAA30, CFAP57, IL10, FOXN2, SEPTIN14, OR9Q1, LRRN3, OR1J2, KCTD14, TRIM55, SMIM8, LTF, CCRL2, JUP, COL9A3, CDHR4, PPP1R13L, COL4A2, ADCYAP1R1, HSPB8, ATCAY, G6PD, MYH14, HPD, STRADB, HHIP, LIMD1, FRMPD4, VAX1, ZFP42, KRT2, FRRS1L, NCR3LG1, FMOD, DENND2A, RIBC2, SMIM10, ZCCHC2, OLFM1, ASAH1, OTOP3, CYP4F2, IQGAP3, ATP12A, SH3BP4, GBP7, SLC35B3, SMYD1, PCDH10, NRCAM, RAB23, FXYD1, SLCO1A2, CD8B, IFI27, PDE6H, COX6B1, KCNT2, TM9SF2, TIGD4, COXFA4, ZSCAN5C, ARX, ZAP70, PRRX2, HDAC1, RAB3IL1, H2BC8, WNT2, OR7A10, FOXD4L1, KLF17, TRIB1, CCNA1, TIGD3, KAZALD1, PAMR1, LUZP2, OR52E6, S100A3, C10orf62, CAV2, PSD2, FOXD4L4, CENPW, FLT4, C17orf75, GAD1, FRMPD2, SPEM1, SOD1, GC, EPS8, EDAR, RALB, SPANXN5, ADGRL4, ZNF662, OR5AU1, EVX2, ADGRA1, SI, PBOV1, CCL13, E2F8, NIBAN1, IFI35, OTOF, ADGRG7, SYNDIG1, TBC1D3D, GPR45, XKR5, CCNG1, CTSG, MDFI, SKA1, RAD54B, GJB3, SNRNP40, RASA4B, FREM2, PIK3C2G, SCGB3A1, HMGCLL1, TPD52L3, CNGA4, TIMM17A, PRAMEF14, CDC6, LY6G6C, CACNG8, SCGB1A1, PSG7, ITIH5, ANKS6, OR2M3, NLRP10, PPFIA2, BUB1, HCN4, TOP1, FRMD7, TMEM74, SLC2A3, PDE2A, ZFP28, ZMYM4, PI4KB, KIAA1958, ITIH4, TFRC, GALNTL6, MEDAG, CTTNBP2, GLDN, CD44, CABP4, PCARE, CAPN13, NFRKB, HSPB7, TMEM138, OR52K1, SOS1, ERBB4, ADAM33, PRSS55, GSG1L, PLVAP, WSB1, FGF8, ABHD16B, ARMH4, TANK, MAB21L3, GADD45G, CHEK1, LTB4R, HRH3, TENM3, LRTM1, PLD5, C10orf120, MRPS14, IL1RAPL2, CEACAM8, H2BC5, UNC13C, ELF1, ANO5, PRKCA, GSTT4, CMA1, RTL1, CALN1, FAM216B, ACTN3, GALM, CCNK, ZBP1, EPS8L3, CAMK4, DISP3, ATP1B4, TMEM204, S100P, PAXIP1, PLEC, NEURL4, OR1A1, GUF1, OSR1, NT5E, INSYN2A, TRHDE, ZNF264, HASPIN, NKAP, SNRNP70, PI3, CUL1, ISLR, TRAF6, PLD4, BMAL2, CAPN8, NMS, LGSN, CPVL, SLC25A48, KCNQ2, SLC6A2, PNLIPRP1, OR11H12, ADGRL2, CTNNB1, FBXO43, SRARP, APOBEC3H, MUC7, KLHL34, GPR141, MFHAS1, MSH2, CLEC4G, LIPI, YARS2, L3MBTL2, RAB17, PRELP, NPW, FBXL16, PRAMEF2, ONECUT3, ANKRD34B, TNFRSF17, SLC6A17, OR8D1, KLK3, ETV5, RACK1, UGT2B10, ASB18, TRIM25, RPLP0, KBTBD12, H2BC14, RETN, TCF21, KCNK17, CAPN5, DNAAF11, SUN1, CYP1A1, CBX1, CHRDL2, BICDL2, FXR2, DMD, GVQW3, FUT3, FCAR, VPREB3, DLST, APOB, TNNT3, NCF2, PI16, CC2D2A, TDRD1, CFHR5, ROR1, CD247, SATL1, OR2A25, ADAM18, CD22, CNOT4, ARL4A, HABP2, ANKRD33, CHEK2, CD40LG, UBE2O, BSG, BCL2L14, BCL10, ST8SIA3, PAX1, PCNA, AGPAT5, PTPRH, GABRA6, ADIPOQ, CHRNA1, ACOXL, KLK10, IPO4, TMEM86B, RNASEL, OR52K2, MPPED1, MRPS5, CEACAM6, SLC22A3, EHMT2, S100B, NWD2, TENM2, TMEM26, BAP1, OGA, ROPN1, RD3L, LYPD2, COPE, NDUFB8, KCNH2, CAST, IGLON5, ERCC2, CNTN3, PTPRK, SOCS3, GABRG2, ELF3, TCP11, MS4A10, SLC6A7, TXNL1, SDR9C7, GPR15, TMEM225, GADL1, H4C8, PDLIM2, IL37, H3C13, CENPA, OR2V2, TMEM59L, SLC39A12, BDKRB1, CD101, UBB, HIF3A, ZCCHC12, EFS, AGBL4, VWA7, G0S2, CDH7, MAP2K1, OR8B8, ADAMTS2, INHBB, SORCS2, MDH1B, RGS22, FZD9, SEC16B, SLC9C2, PPP1R42, BPI, LRAT, TMEM51, PAX7, UGT2A3, LIPK, ABCA12, TTLL6, BAG5, C4BPA, CTTNBP2NL, DEPDC1B, NLRP11, XYLT1, TTC23L, EXO1, C2orf80, GFRAL, ADAMTS18, FNDC4, RASSF9, FEM1C, PLAU, KCNIP3, SLC25A31, CFAP61, RASD2, KIAA0319, HSD3B1, DNAJC5G, SLC38A3, CTSS, HK3, CATSPERD, SFRP1, AMHR2, APOBEC3G, CLEC18A, IRX4, AADAT, ISX, RHOJ, GLYCTK, RAD54L, FLT3, MSX1, UNC93A, PRAMEF20, UNC5D, IL12B, GJB5, IL36RN, SHISAL1, NCAPG, RNF148, NEFM, SERTM2, XAF1, RIGI, PKHD1, SLC37A3, PRDM9, TEX15, EVA1A, BSND, EPHA6, KL, NFKBIE, IGBP1, OR8D4, TAF12, HSD17B10, H2BC7, YOD1, CD79A, TREM1, BMPER, HESX1, OCA2, CEP290, GFRA1, SLC26A1, ACSL4, AATF, MYH13, OLAH, ELFN2, PCDHB12
Column: mmc7.xlsx-Z_LimmaVoom-Symbol
Caption: Multimedia component 7

Genes (510): FGD1, ANXA6, TNFAIP6, MST1R, RNASE2, CDCA5, NHERF1, SLIRP, PDZK1IP1, H2BC8, RCAN3, FBXL16, TAF12, TMEM158, PLEKHA1, PI16, FCER2, IRAK3, RALB, CLC, NEBL, POLQ, PSTPIP2, FGF13, DIPK1B, LOC400499, TFAP2A, ASAH1, HPCAL4, INS, IFI6, TENM2, NCAPG, PYCR1, ABCA13, DHRS9, CD247, GPR141, NEFM, CHEK1, CD22, GPATCH2, LIPI, CACNA1E, MARCO, CADM2, COL9A3, ATXN1, DEPDC1, OPHN1, IL1R2, SIGLEC14, TMTC1, H2BC9, AQP4, ROPN1L, PHGDH, STXBP1, PTX3, B4GALNT1, SLC35B3, OR2W3, EDNRB, CAPN13, SLC6A8, F11R, GRIN2A, ZBP1, RTP4, DEPDC1B, BDKRB1, CCDC40, PTPRQ, H2BC14, CPE, GAA, PNN, MAB21L3, GPR137C, DLST, EPSTI1, CCDC194, PKHD1, FBXO39, EXO1, CACNA1A, PJA2, KCND1, PTGDS, RPS4Y2, XAF1, COL19A1, MCEMP1, NRG1, ABCC8, CLDN18, CD101, GIT1, ACTN3, PLD4, GALM, ZNF264, GPR27, TACSTD2, BPI, GVQW3, MS4A4A, EXOC3L1, BEND7, TICRR, FXYD1, KCNT2, SRSF10, H2AC16, CHRNB1, BCL2L1, C1orf226, MS4A2, H2AC11, AATF, C17orf75, IL5RA, E2F8, BCL11B, SMIM14, TACC2, RUFY4, PNPLA1, ENPP3, BPNT2, PLVAP, PCNA, PID1, TWNK, PAMR1, MYO15B, HRH4, BSND, CXCL5, TMT1B, NTNG2, GALNT14, HBG2, TIGD3, MCTP2, CAMK4, CCNK, DZIP1L, IFIH1, ETV5, HSD17B10, DDX60, PEX6, SMAD7, SACK1F, PLSCR1, CDC6, HHIP, UBE2O, SMIM8, KCNE1, TENT5C, CAV2, LNX1, PNLIPRP1, RETN, CENPW, PPP3R1, GCK, SERPING1, PLK1, ZNF384, BAG5, SDK2, VRK1, PLOD3, HPD, CD248, ALOX15B, HMGB3, H3C3, TM9SF2, SNRNP70, RNF175, MMP8, STK35, BAIAP2L2, GUF1, OSBP2, HMMR, BPGM, ACTRT1, CA4, BNIP3L, BHLHA15, SLC25A39, PLPP3, EEIG1, HERC5, EPHB2, HDC, PRSS33, ANO5, TRABD2A, KRT13, TRIM6, BAG1, COL1A2, BCL2A1, H4C4, IRF4, MYH14, GSG1L, SURF6, TOP2A, NTSR1, CNGA3, CYSLTR2, ASPHD2, GYG1, ALS2CL, SLC26A1, IQGAP3, H2AC14, SWT1, CACNG8, SCGB2A2, YBX3, SERPINA9, ANKRD34B, LHFPL6, KIAA0319, H3C12, MX1, ASPRV1, IFIT2, UBE2C, ADARB2, S100A12, C1QB, IL18RAP, PGR, DNAAF11, S1PR3, EIF4ENIF1, PRKCA, CD79A, PKMYT1, OR52K1, AGPAT5, RNASEL, NCR3LG1, OTOF, ST14, CAST, C22orf31, TMEM59L, H2BC3, KAZN, ANXA3, JADE2, ACSL4, CHST13, FAM110B, S100B, CDCA2, TIMM10, STK4, PTPRU, FAM135B, SPNS3, NUP88, ZAP70, CCNA1, CD8B, CKAP2L, MZB1, FAM124A, GPT2, SLC4A1, CD177, ITPRID1, COX6B1, NUPR1, CHEK2, CTSS, PIF1, MSX1, EEF1A2, FLG, H2BC21, CD40LG, H4C8, SORBS3, LRRC17, CDCA3, H2AC13, SLC37A3, PDCD1LG2, LRRN3, STRADB, NFRKB, PASD1, ESPL1, ALOX5AP, UGT2B11, HEMGN, H2BC7, SPEG, CNGB1, ELF1, TRIM22, TRAF6, ADAMTSL4, CD5, H4C9, SORCS2, BRD1, SLC6A2, FOXN2, GLDN, RSAD2, EPB41, SERTAD4, SCN5A, IL18R1, ACTR10, TIPE3, PLCD4, DCD, NEURL4, RAB3IL1, TPST1, CD38, BMAL2, HESX1, RAPGEFL1, CACNG6, ZDHHC11B, PI4KB, SMTNL1, OR52K2, SIGLEC5, CC2D2A, USP18, SOWAHC, G0S2, ZBTB11, NOG, AK4, C4BPA, ZDHHC22, ETV7, ZMYM4, CNGA4, CLEC4D, SLC16A10, ZDHHC19, UNC5D, OR2B2, MLNR, SHISA4, PTPN12, SLC6A9, BSG, KIF18B, MNAT1, GSDME, VWA3B, UNC5A, TRIM71, CCDC90B, TSPAN5, MYL4, KIAA1958, CNOT4, SLC45A3, S100P, WRAP53, AIM2, PSD2, RNF182, FLT3, ZCCHC2, PARP9, EPHA3, SRGN, ZNF703, ALAS2, TNFRSF17, SMPD3, BICDL2, SUN3, SERPINA11, P2RY14, GGH, AOC1, H3C2, SAMD9L, RD3L, OSM, H2BC18, DCC, DLAT, NT5C3B, SOCS3, FXR2, GTF3C1, PI3, ITGB1, OOEP, H2AC12, C5orf47, PPP4R3B, KCNMA1, IFIT3, RAB2B, AGRN, TNS1, MYBPC3, DOK4, CEACAM6, SMARCD3, FAM221B, RGMA, LOC102723475, H3C13, RCOR1, UNC80, GATA1, OLAH, FEM1C, SHCBP1, NRCAM, FAM227A, CSNK1A1L, N4BP3, NELL2, RACK1, GPR15, SLC9A4, SDC2, GBP6, COPE, CST7, FBLN2, ANKS6, TOP2B, FTSJ3, SPATC1, FBXO7, ALOX15, STX3, TXNDC5, NEDD4, RPLP0, PALS1, KCNJ15, H2BC5, RIBC2, TTC9, ASL, STAT1, HMGB2, MT2A, NT5E, HDAC6, UBB, CCRL2, KLF14, AMIGO1, MAP2K6, DGKB, CBX1, H2BC13, LGSN, MAL, IGBP1, HK3, PPP2CA, MTARC1, IFT56, RIGI, CAPN5, HECW2, CHST8, ELOVL3, PCSK9, LIPM, STMN3, CRISP3, CTF1, CXCL10, CEACAM8, IFI35, TRIM44, TCF7, YOD1, INSC, SLIT3, MROH9, SERINC2, SUN1, TUBB2A, SIGLEC1, C3AR1, SEMA3A, MCM10, CPLX1, TRPM5
Column: mmc7.xlsx-DEGsHigh_X_Y_Z-Ensembl_ID
Caption: Multimedia component 7

Paper: PMC9162937 (part 2 of 6)
